Source: Rummagene, which extracts columns of genes from supplementary tables. Genes are given as human symbols even where the study used another organism, and not in the table's order.

Genes (201): HJURP, AP1AR, SERPINB10, KNTC1, CX3CL1, SLC25A27, STRN, DEPDC1, PDSS2, RSRC2, UNC5C, CFAP90, TBC1D32, UST, CACYBP, BANF2, PCDH1, SERPINB8, ADAM12, PCDHAC2, FBXO21, ELMOD2, HEATR5B, TSN, MTRR, ZNF777, TMEM163, TRPM8, ATRNL1, DNMBP, LIX1, GLI2, CPS1, PCDH12, KIAA1755, CCDC14, CLIC5, CCSER1, TIFA, PPM1B, SETD1B, ANKRD44, TGM2, MROH2A, DLG1, GTF2I, ANKRD45, GSTCD, LYG1, CCDC102A, UBXN4, SOS1, C6orf132, MARCO, TMEM132D, DTX3L, MGAT5, ABCG5, ZCCHC8, DSCAM, UCP1, PIGX, PPHLN1, MED20, C2orf80, CRYGC, LEF1, NAPB, CIAPIN1, MED15, PDE3B, RMND1, ETNPPL, LRPPRC, ZMAT4, PRUNE1, ARHGEF33, NFATC1, NIFK, NOS1, PEX5L, FGF2, PALM2AKAP2, CLGN, OSTC, CEP19, ADCY2, LRRK2, AXIN2, PAPSS1, RRBP1, CBLN2, INTS12, SCOC, CERS2, LRP1B, DELE1, TNIK, CCND3, SERPINB2, ANXA9, ZBTB2, PARP9, HADH, AKAP12, KLHL20, HMCN1, TAF8, KCNJ6, ADARB1, DLGAP4, ABCC2, LCT, PTGR3, ARHGEF38, LSAMP, PCSK2, BDH1, DYNC2LI1, HGD, RABL3, NFKB1, PIK3R1, PDGFD, ATP6V0A2, CYP39A1, GZF1, EPB41L1, BYSL, NDUFB4, COL25A1, JADE1, PCDH15, PKHD1, CCL17, TNN, MOB4, ACMSD, ALOX5, RAB11FIP2, C2orf76, RHOF, KIAA0040, TBX3, BFSP1, SETDB1, CCL22, TRERF1, GUCA1B, AAR2, SNAP91, FAM163A, ADGRG5, RPL37, KPNA1, COQ10B, ABCG8, GUCA1A, BLTP1, TSHZ1, TMEM120B, PCDH10, MRPS14, DNAH10, LNPEP, MINDY1, ARHGAP42, SLC5A4, ASPH, MGAT4D, KHDRBS2, PTPRK, TNR, NCF1, SCLT1, NRROS, PKDCC, PLEKHM3, MELTF, RBMS3, ALPK1, TDRD6, RBM19, ROPN1, MRPS10, RFTN2, SLC5A1, MARCHF8, BCKDHB, FAT3, FASTKD3, RPE65, PLA2G7, STPG2, TMEM242, CRYGB, KLHL22, HPD, TXNDC9, CNKSR3, MAMDC2
Column: 12864_2018_4916_MOESM7_ESM.xlsx-Table_S3c-Unnamed_3

Genes (171): FBXO21, NFKB1, CEP19, ZNF777, NOS1, ARHGEF38, CRYGB, ELMOD2, PDSS2, SERPINB2, MINDY1, TGM2, DELE1, STPG2, KNTC1, JADE1, MROH2A, UBXN4, PEX5L, ACMSD, CRYGD, GZF1, PLA2G7, ALOX5, ANXA9, LIX1, MGAT5, NRROS, ZMAT4, PAPSS1, CLIC5, LRP1B, RBMS3, RBM19, RHOF, LNPEP, LEF1, MRPS14, PCSK2, ATP6V0A2, GUCA1B, ANKRD44, TBC1D32, PALM2AKAP2, ALPK1, BLTP1, ASPH, TRERF1, PLEKHM3, TDRD6, CIAPIN1, SETDB1, SERPINB10, PDGFD, RSRC2, ADGRG5, CCL17, FASTKD3, CERS2, EPB41L1, HGD, CLGN, KLHL22, AKAP12, HSPE1, PKDCC, PCDH12, MED15, ZCCHC8, TNN, SNAP91, SETD1B, KHDRBS2, PIGX, NAPB, NDUFB4, LCT, RFTN2, ARHGAP42, BDH1, PTPRK, NIFK, CCL22, RPL37, MED20, KIAA1755, RAB11FIP2, GSTCD, DLG1, TSHZ1, BFSP1, ROPN1, PCDH1, ANKRD45, CPS1, HPD, DLGAP4, TAF8, GTF2I, FAT3, DSCAM, SLC25A27, BANF2, ABCG8, PPM1B, CCSER1, ADARB1, DNMBP, HEATR5B, ABCG5, UST, DYNC2LI1, COQ10B, LRRK2, MARCHF8, GLI2, PTGR3, MRPS10, HJURP, PIK3R1, ABCC2, CCDC14, TMEM242, SCLT1, LRPPRC, PPHLN1, SOS1, DTX3L, UNC5C, OSTC, KIAA0040, SLC5A4, TRPM8, TNIK, SLC5A1, BCKDHB, PRUNE1, KCNJ6, LYG1, FGF2, RPE65, MARCO, ATRNL1, AAR2, BYSL, DEPDC1, FAM163A, TMEM120B, HMCN1, ADCY2, MTRR, KLHL20, PCDH10, AP1AR, TSN, CRYGA, CNKSR3, NCF1, GUCA1A, TMEM132D, KPNA1, INTS12, NFATC1, PKHD1, ADAM12, AXIN2, PARP9, TXNDC9, MAMDC2, STRN, ARHGEF33
Column: 12864_2018_4916_MOESM7_ESM.xlsx-Table_S3c-Unnamed_9

Genes (6): DLG1, RPL37, CAMK4, STARD4, ARRDC3, GTF2I
Column: 12864_2018_4916_MOESM7_ESM.xlsx-Table_S4c-Unnamed_2

Genes (7): RPL37, ARRDC3, CAMK4, GTF2I, PDSS2, DLG1, STARD4
Column: 12864_2018_4916_MOESM7_ESM.xlsx-Table_S4c-Unnamed_3

Genes (6): GTF2I, DLG1, PDSS2, ARRDC3, STARD4, RPL37
Column: 12864_2018_4916_MOESM7_ESM.xlsx-Table_S4c-Unnamed_9

Genes (88): NFE2L3, DTX3L, LMBR1L, DUSP11, ETFA, CEP19, CIAPIN1, PHACTR1, QTRT2, PEX14, NCAM1, BCS1L, KMT2D, ATOH8, AMIGO2, VTCN1, FADS2, VEPH1, SPATA32, PCDH7, SEC22A, STK36, CX3CL1, PIGX, GINS2, HEXIM2, TTC12, FADS1, CCNG2, KGD4, TMEM266, MAP3K14, ZNF142, KIAA1671, FMNL1, CCL17, CRYBB2, THAP6, CRYBB3, TRIM45, PTX3, ALK, C2orf78, PARP15, NRROS, PAK2, PLCD4, DOK4, COQ9, CD101, PCDH15, DHH, GSE1, CLIP4, TPRKB, STAMBP, KREMEN1, PDIA5, GRIK4, NFASC, TTF2, CASZ1, BMP3, CLMB, HS3ST1, DRD3, POLR2C, PRKG2, ANKK1, HNRNPA2B1, ACBD4, SSR3, PARP9, NYAP2, RCHY1, RNF25, SIDT1, TIPARP, ASTN2, HEXIM1, TRIM29, RHEBL1, ZNRF3, PTGFRN, SLIT2, C22orf31, KPNA1, CALCRL
Column: 12864_2018_4916_MOESM7_ESM.xlsx-Table_S5a-Unnamed_2

Genes (92): ASTN2, RNF25, KCNMB2, GRIK4, CX3CL1, HEXIM2, PTX3, CLIP4, DRD3, FADS2, THAP6, ALK, QTRT2, PHACTR1, TMEM266, PARP9, PRDM2, NYAP2, TIPARP, STK36, ZNRF3, SSR3, CRYBB3, PRKG2, PTGFRN, DTX3L, CD101, GINS2, C2orf78, NRROS, HEXIM1, TPRKB, VEPH1, DLGAP2, BCS1L, AMIGO2, ATOH8, FADS1, CCL17, CRYBB2, RCHY1, DHH, PDIA5, NFE2L3, PEX14, ACBD4, CBX3, CIAPIN1, TRIM29, HNRNPA2B1, HS3ST1, ZNF142, TTF2, STAMBP, PCDH15, SPATA32, VTCN1, SIDT1, GSE1, DUSP11, PAK2, KPNA1, SLIT2, NCAM1, KIAA1671, KGD4, CLMB, KREMEN1, TTC12, POLR2C, CCNG2, CASZ1, C22orf31, ANKK1, COQ9, PLCD4, MAP3K14, ETFA, LMBR1L, RHEBL1, CALCRL, PIGX, FMNL1, PCDH7, TRIM45, KMT2D, PARP15, NFASC, SEC22A, BMP3, DOK4, CEP19
Column: 12864_2018_4916_MOESM7_ESM.xlsx-Table_S5a-Unnamed_3

Genes (73): CEP19, ZNRF3, PRKG2, PARP15, TIPARP, PLCD4, CCL17, NYAP2, CALCRL, CCNG2, KREMEN1, GRIK4, CRYBB2, PRDM2, MAP3K14, THAP6, NFASC, CLIP4, QTRT2, TRIM45, DUSP11, PTX3, RNF25, NCAM1, COQ9, FMNL1, FADS2, AMIGO2, POLR2C, ASTN2, SLIT2, PTGFRN, RHEBL1, ANKK1, NFE2L3, CD101, DHH, HS3ST1, GINS2, KMT2D, VTCN1, ZNF142, SIDT1, NRROS, CIAPIN1, CRYBB3, DLGAP2, DTX3L, VEPH1, SSR3, KCNMB2, TTF2, KIAA1671, CBX3, RCHY1, TTC12, KPNA1, HNRNPA2B1, DOK4, DRD3, TRIM29, ETFA, PDIA5, PAK2, HEXIM1, TPRKB, PIGX, KGD4, LMBR1L, ALK, PARP9, GSE1, STK36
Column: 12864_2018_4916_MOESM7_ESM.xlsx-Table_S5a-Unnamed_9

Genes (67): HSPA5, DOK1, GALNT18, DPY19L1, M1AP, GNB1L, PPP1R11, AUP1, PRDM15, CTTNBP2, DAB2IP, ECT2, NPSR1, HTRA2, PCGF1, ATP11A, LEF1, NDUFV3, GALNT13, TLX2, ITGAV, SLC12A8, PPP1R3A, QTMAN, FBXO40, RABEPK, CPNE8, CFTR, PPBP, SLC2A13, PRMT2, S100B, PPP3CA, WDR4, PPHLN1, CD302, LRSAM1, PCNT, GIMD1, FBXW8, GAPVD1, TSN, LBX2, DENND1A, TUBGCP3, LOXL3, RCAN2, ZCRB1, NIFK, POLR1H, AK8, CLTCL1, MARCHF7, NIBAN2, C2CD2, URI1, DCT, PLPP4, TRIM10, TESC, DQX1, HCLS1, FAM171B, RNF39, ARVCF, MTDH, TBX1
Column: 12864_2018_4916_MOESM7_ESM.xlsx-Table_S5c-Unnamed_2

Genes (71): RNF39, POLR1H, PPHLN1, CFTR, WDR4, ZCRB1, TUBGCP3, AUP1, KCNMB2, SLC2A13, DAB2IP, ATP11A, PPBP, FBXO40, NIFK, AIMP1, GALNT13, GAPVD1, CD302, SLC44A5, HCLS1, MTDH, ECT2, CPNE8, FAM171B, NIBAN2, GNB1L, GULP1, DQX1, CTTNBP2, M1AP, CLTCL1, PPP1R3A, PCNT, ITGAV, TBX1, NPSR1, LEF1, DPY19L1, PLPP4, PRDM15, FBXW8, LOXL3, RCAN2, TSN, TLX2, C2CD2, HSPA5, PPP3CA, MARCHF7, GALNT18, URI1, SLC12A8, PRMT2, AK8, NDUFV3, TRIM10, HTRA2, DCT, LBX2, DENND1A, LRSAM1, ARVCF, QTMAN, DOK1, PCGF1, RABEPK, PPP1R11, TESC, GIMD1, S100B
Column: 12864_2018_4916_MOESM7_ESM.xlsx-Table_S5c-Unnamed_3

Genes (58): AUP1, RABEPK, MTDH, DCT, ECT2, PCGF1, GALNT13, ATP11A, GULP1, HTRA2, NDUFV3, RNF39, TSN, CD302, GALNT18, CPNE8, KCNMB2, HSPA5, AK8, LEF1, PRMT2, LRSAM1, DENND1A, M1AP, URI1, GNB1L, AIMP1, NIBAN2, PRDM15, LBX2, PCNT, SLC12A8, SLC44A5, PPHLN1, PPBP, PPP1R11, LOXL3, FBXO40, MARCHF7, GIMD1, ARVCF, CFTR, ITGAV, ZCRB1, PPP3CA, PPP1R3A, HCLS1, SLC2A13, TLX2, CLTCL1, TUBGCP3, WDR4, QTMAN, GAPVD1, DAB2IP, NIFK, RCAN2, DQX1
Column: 12864_2018_4916_MOESM7_ESM.xlsx-Table_S5c-Unnamed_9

Genes (25): COPS6, CLIP1, RRBP1, MIEN1, HNRNPA2B1, ABCC11, BANF2, DSTN, ERBB2, CRHBP, TAF6, MCM7, CRACDL, CNPY4, IKZF3, WDPCP, AGGF1, GRB7, ELOVL5, CCDC174, ZNF777, ABCC12, FAM194C, AP4M1, NFE2L3
Column: 12864_2018_4916_MOESM7_ESM.xlsx-Table_S6a-Unnamed_2

Genes (26): CLIP1, ABCC11, FAM194C, AP4M1, BANF2, ABCC12, NFE2L3, MIEN1, HNRNPA2B1, IKZF3, MCM7, CBX3, DSTN, GRB7, ELOVL5, WDPCP, ZNF777, RRBP1, CRACDL, TAF6, AGGF1, CCDC174, CNPY4, ERBB2, COPS6, CRHBP
Column: 12864_2018_4916_MOESM7_ESM.xlsx-Table_S6a-Unnamed_3

Genes (22): CLIP1, TAF6, AGGF1, WDPCP, ZNF777, ERBB2, CRHBP, NFE2L3, CCDC174, GRB7, MCM7, HNRNPA2B1, CBX3, CRACDL, MIEN1, ELOVL5, ABCC11, CNPY4, COPS6, IKZF3, BANF2, AP4M1
Column: 12864_2018_4916_MOESM7_ESM.xlsx-Table_S6a-Unnamed_9

Paper: PMC6043967 (part 3 of 3)
